Paper: PMC12190857
Source: Rummagene, which extracts columns of genes from supplementary tables. Genes are given as human symbols even where the study used another organism, and not in the table's order.

Column: cancers-17-02026.nxml-Table_2-Gene_Name
Genes (12): CNTLN, CTTNBP2, EXT1, HOXD3, ITPKB, MGRN1, POLR2E, TBX3, TG, VAX2, VTI1A, ZFAT
